Gene lists read by software from the paper's tables and supplementary files (Rummagene). Names were converted to human gene symbols, whatever the organism studied; row order is not kept.

Genes (295): DDX39B DES KTN1 CLINT1 SCGB1A1 HCFC2 MUC5AC KRT3 RSPH1 MS4A8 UBA52 PKM PSMA2 ALDH2 RPL22 RPL10A ARHGDIB G6PD CAP1 GOT2 SLC31A1 ARG1 BLVRB ACTN4 CFAP45 DSG1 SFTPD PLVAP RACK1 KRT6C ACSF2 ENO1 TMC5 AZI2 TKT GDI2 PIGR KPNA5 TUBA1A APOA2 ARF4 GOLM1 CLTC ARFIP2 ATP5F1B C1QC CFL1 EEF2 PDLIM1 MDH1 ST13 ACO2 YBX1 PDIA3 HRG EIF4A1 VDAC2 AFM RAC1 ACTR3 TTR NPC2 CTSS BPIFA2 MYH9 LYZ PGK2 CA2 CAT KRT24 FTH1 B2M HSPA8 MYL1 RAN CROCC2 LAP3 PEBP1 GSTO1 YWHAZ ARPC2 ATP1A1 EFEMP1 RPL24 CLU CYP2A13 LGALS3 PRDX1 ANXA5 MYH8 PRSS8 YWHAE PHB2 PCMT1 B4GAT1 GC GSN HSPA5 HSP90B1 ALDH1A1 PAPPA GSTM3 CRISP2 ANXA7 ARPC5 TMT1A CTSZ PGD TF CETN2 S100A11 CP TMPO TPI1 ISX PLG KRT77 ALDH3B1 HDGF GSTP1 RSPH4A ACTB WDR1 PTBP1 REEP5 OXCT1 ABHD14B CA1 SCIN PTCD2 ARF3 DENND3 ACTA1 HNRNPA3 VNN1 CFAP210 EEF1D KRT1 IDH1 SFTPA1 UBE2N PSMA3 ALDH3B2 RPS14 SYNE1 CD14 ANXA4 HNRNPK SPATA18 LPO ACTG1 EZR VAPA RUVBL1 MGST3 P4HB HK1 KRT13 TAGLN2 ECI1 COX6B1 TUBB4A KRT4 HSPA4L TJP2 PRDX2 GNB1 CTSB PSMA5 SELENBP1 ANXA2 MCU SLC25A5 CLIC1 F2 ALPL HSPB1 HSPD1 EWSR1 CYP2F1 SLC44A4 VDAC1 LDHB AFP VMO1 TUBB HNRNPU JCHAIN CAPS CANX SDS ARPC4 TFPI2 NME1 CMPK1 LCP1 LMNA APOA1 CALM2 SOD1 LTF IDH2 PKP1 SLC26A3 FABP5 PDIA6 PTGES3 CD9 CXCL17 GAPDH SERPINB1 ANXA1 VDAC3 RAB11A LSP1 VCP A1BG RPL13 HNRNPA2B1 HBZ RBMX MDH2 ARPC3 HPRT1 TALDO1 JUP CAST ALDH3A2 TTLL1 CTNNB1 WFDC2 H2AX PRDX6 KRT7 TXN THOP1 AHSG CALR SLC4A1 HNRNPM RPS29 RNF10 SERPINF1 ALB A2M SERPINB12 SFTPB ALDOA PGAM1 DYNLL1 PLTP ATP5PB SERPINC1 LCN2 ACTC1 S100A10 BBX CAPZB FN1 PSMA7 SERBP1 ATP5F1A TPPP3 BPIFB3 CORO1A PON3 SGSH TSPAN1 ARHGDIA GNB4 KRT75 SULT1B1 SERPINB6 YWHAB HMGB2 LDHA SFPQ VAPB VIM CST6 HSPA1A C1QB SDCBP HSP90AB1 EPCAM LTA4H FTL CFB CFP CFAP20 ATP5F1D DSP EML1 MELK CKB
Column: 41598_2021_93839_MOESM3_ESM.xlsx-Ensembl_IDs_all-Gene_description
Caption: was performed using the Database for Annotation, Visualization, and Integrated Discovery (DAVID) annotation software (https://david.ncifcrf.gov/)**2**  Supplementary Data 2

Paper: PMC8275668
